Source: Rummagene, which extracts columns of genes from supplementary tables. Genes are given as human symbols even where the study used another organism, and not in the table's order.

Genes (2174): TEAD1 SORCS1 PUM2 CDH13 RFPL1 CELF2 ZNF329 SNX5 STAG1 EIF4E2 PDE1A RBMXL1 RABL2B MAPK9 NELL2 PMS2 RBSN RAB21 INTS1 RPS15 CAMK1D NEDD8-MDP1 SDE2 DCTD NALF1 C3orf62 DNM1 MBTD1 APP CLOCK PEX26 NFX1 CSRNP3 PCDHA8 MAF HAS3 LZIC PPP1R16B UNC5A ANKRD26 MAP3K7 TENT2 ARPP21 PDPR SEC22B CALM1 PPIE DMAC1 CAMTA1 ZNF562 CERS4 MICOS10 HSD17B12 NSD3 HOMEZ NT5DC1 AMFR EIF4A1 FDX1 WDR6 TRAK2 SAMHD1 CHMP3 MTA3 OSTC ARF3 GSR LYRM2 SNAPC3 CNPPD1 SMIM14 EIF2S1 PTPRT CAND2 RGS7 PAICS STK39 LITAF FMO5 ABCB9 RAD1 NCSTN DFFA SOD2 KCNV1 UPK3B SDHA GMPR2 HLA-E DCUN1D1 XPOT PARD6B SLC38A6 CYFIP2 RRAS2 PHKG2 TGOLN2 GGA2 NSD2 AGFG1 ARHGEF12 CYLD ZNF92 HMBOX1 NUP88 LRRC7 CRYZ FAM133B NDUFB5 MKLN1 COQ10B SNRNP200 NFIC IFRD1 ANKRD10 GFOD1 ZNF397 DOCK1 PLGLB1 GUCY1A1 COX4I1 MAN1A2 CYRIB KCNA1 IARS1 UPK3BL1 DENR CTTN TERF1 IST1 SCAMP5 ASTN2 SMAD2 ME1 SMAD9 FGF12 NBPF15 LDB2 CTNND1 P4HA3 SLC39A5 GTF2A1 NBPF8 HAPSTR1 IPO7 CAMK2D EAF1 CHURC1 HES4 MTMR10 POM121 CALM2 RPL36AL KCNAB1 RYR3 ELAVL4 UBE2M DCAF8 CADM1 RBM4 PTK2 ZBTB47 BLOC1S6 FRY DPP6 NFE2L3 RAB11FIP4 RANBP3 PLEKHH1 BCL2L14 HDLBP ATP6V1A MTCL2 SLC9B1 SRCAP STARD5 C12orf76 SDHAF4 ITGB6 ROBO2 HEXIM1 ETFB TMEM50B MPHOSPH8 TRA2A NIPA1 TMEFF2 SEMA5A ADAM22 R3HDM1 KPNB1 PILRB PDE8A SFMBT2 DOP1A TSPAN3 UNC45B REV3L PHTF1 IRGQ NPIPB5 AGO4 WASF3 RPL37 CBX5 PABPN1 EPM2AIP1 SERINC1 LIMCH1 PDPK1 GABBR2 DPY19L1 ACSL3 UBC SPTLC1 SLC24A1 ATP5MC1 ARB2A OPN3 PFN4 ABCC9 TMEM181 HSD3B1 ODF2L L3MBTL2 ARL6IP4 VMA12 DCAF16 ZNF584 HDDC2 AGAP1 NIBAN3 MRPL47 PCCB RALYL TCAF1 DENND1A SOS1 FMN2 VSTM2B PKP4 UQCRB IFT70A ZMYND8 TULP4 PHRF1 PPP3CB WARS2 ANO5 KLK6 TAS2R30 PDE4B HERPUD2 SLC2A11 PIP4K2A SCFD1 NOVA2 ERC2 MTPAP CPLANE1 TAPBP STX1B RAB37 ATP1A2 FAM220A CTNNA2 RXRB KIF21A C8orf33 DENND3 EGR3 RAPGEF4 PA2G4 STX18 CXXC5 OCIAD1 TAOK1 RAB22A PCLO GALNT2 PHACTR1 ZNF419 SSR1 SF3A3 CLSTN1 COX20 SLC8A1 UBE3A ZNF655 PSMA2 UGCG CMBL ZNF280D GIGYF2 ENDOV WHAMM CHORDC1 TMED10 BSN EEF1AKMT2 TF FARP1 DOCK4 SEPHS1 RPL9 EPB41L2 NREP NCOA6 RIMS1 LRRTM3 ZNF121 ZNF483 INTS4 NECTIN1 CCNI BZW1 SHISA9 ZNF587 RIMS3 APPL2 EEF1G CSNK1A1 RASA4 DGCR2 INTS3 MZT1 RYR2 TNFAIP1 PRR4 RGS7BP ZNF43 TYW1 DIP2C SNN DUSP7 PPP1R12B RNF175 ADGRL2 CACNA1C PREP SIL1 AACS FTH1 RPRD1A IGIP ACY1 KLF6 PSPC1 GOLGA8A TAF10 PAQR3 SHTN1 ZNF718 ADAM23 ASPA SLC4A4 APC2 ANKAR RPP14 PCDHA9 AKR7L COX15 ZNF84 LGI1 NR2C2 CALU ARMC8 CLDN12 PHF14 ZSCAN30 SCLT1 HECTD1 TMEM132D CRY2 ZNF506 CERK GATAD2B FRK PHF10 PIGX NEDD4L ZNF493 FAM107A STAM DUSP8 MIPOL1 ATP10B FUT1 WNK2 TXNRD1 DIRAS1 CERS6 CDC26 HYDIN BASP1 HAVCR2 STIM2 BACH1 SEL1L MAGI2 THY1 RCC1 ESR2 HSP90AB1 DSCAM SCAF8 CCZ1 ZNF705A CPEB3 MAP4K4 ARL6IP5 GJA1 GTF2H2C ABCA5 MRPS25 RTN1 THBS2 RCN1 KIF3B HMGCS1 PTGR1 ARL4A SIRAL2 DCUN1D2 NBPF3 ABHD6 SSBP4 G3BP1 KCNC2 ELF2 ZNF440 FAM185A ABI1 LRRC37B STK4 GRIN1 TPI1 ZIM2 RSKR ZNF254 RPL26 LMAN1 ZNF443 CEP72 KIAA0930 ADRB1 THRB FNBP1 RBM26 OPCML CACNB4 MYO1D DDX6 KMT2E SERF1B SLC30A7 EIF4E3 CRYM STEAP2 MRPS30 ADCYAP1R1 PSD3 SIK3 PHF21A ITPK1 COQ7 PPP1CA DMXL1 UFD1 KLHDC2 C2CD3 INF2 CFAP126 SESTD1 MED28 UGT8 STRAP ORC6 IFI6 OSBPL8 POLR2J2 GALNT13 CHD2 SPG7 CCDC126 CYP46A1 CCDC136 SHPRH ERCC3 AKNAD1 IPMK FMC1-LUC7L2 ZNF22 TCERG1 SUZ12 TLDC2 GTF2I NUDT16 RBM8A EMB WASHC2C KYAT3 EPN2 EZH1 POM121C CYRIA SLC25A12 ENDOD1 KCNMA1 ZNF641 LPXN FAXC FSD1L EIF2B5 REST BLTP2 CDK13 PGD CHFR ATRNL1 TRIM61 CWC27 ARFGEF3 TSPYL1 ZNF266 DNAJA1 TXNL4B RNF24 CDK11A PDIA3 GALNT1 GCAT ARMH4 PPP3CA FAM13B PYGB PLEKHG1 DDX19A ZCCHC24 CASKIN1 PTEN ANXA11 CTNNB1 BRD3 RBM14-RBM4 STUM HCN2 ZNF585A GPRIN1 FRYL CSPG5 OSBPL1A ZNF317 NDST1 CISD2 CAB39L FASTK LRP1B OVOL2 MYO3B TMSB10 ZNF439 FLCN ZNF433 EMSY MRPL50 NUP62 TAGLN2 ARHGAP21 TAS2R14 TMEM135 STMN3 ZNF324B ULK1 AMD1 OPA3 VWA5B2 GLCE ENTPD1 CLU RNF4 UBR5 STAMBPL1 MARCKS RTN3 GCSH GABRB2 NPIPB11 DIPK2A PPM1F DNAJB14 CIPC CREB3 FARS2 RBM15 ZNF592 RPL32 SEC31A MEIS3 HECTD2 GDF11 DST SRGAP2C PEF1 PPWD1 VTN TMEM33 AGPAT4 COPA LNPK LSM12 TMX4 ERVK3-1 AHNAK ABHD14A CNIH3 SCGB2B2 GNAQ FAM204A RGPD5 KCNIP2 PRUNE2 PSMB2 SHISAL1 TBCEL OGFR ESYT2 RASA1 LUZP2 CBX1 GPATCH2L MRPS10 C1orf226 VOPP1 ZXDC TNRC6B DNM1L ZNF746 NPIPA7 UPF3A TLCD4 CTBP2 ZCCHC2 HIPK2 APOL4 STMN1 TMEM170A ACBD7 SMARCA2 ETFRF1 IRF2BPL USP4 PIGH EXOC6B SRGAP2 CDH2 ISOC2 CNOT12 AMER2 FAHD2A ZNF28 SURF1 RRP7A PPFIBP1 PDE5A SORBS2 EVI5 CAMK2B PDXDC1 PPP1R14B SH3TC2 ANKRD13A PLEKHM1 TM6SF1 TOMM20 AK4 ARHGAP32 XPO4 POMZP3 SPATA22 SENP7 PDCL VSTM2A BRD9 TRPM7 TM9SF1 ZYG11B DNAJC6 SYNE2 NSRP1 CCDC146 MKRN1 BMP2K AMACR THAP12 GPM6A FKRP CCDC144A SBNO1 LRFN5 OXR1 MICAL3 HPCAL1 SESN3 SLC39A7 TMBIM4 PPIA TMEM11 ADARB2 RBM14 TBC1D5 XRN1 CCDC85A UBAC2 COG3 CPSF6 ELFN2 ZMIZ2 FBXO21 KAZN YIPF4 POFUT3 RAPGEF5 KPNA3 SORBS1 MRPS22 NCOA1 PARP6 PTPRS CDHR2 FAM167A RBFOX1 PHACTR3 HLA-B NEFM FAM20B CIAO2B RING1 MCU SAR1A ABHD2 UBE2D2 SQSTM1 KCNN2 POLR1E PSMA3 PCDHA3 SUDS3 NDRG2 NBPF10 CELF4 NOTCH2 RPS20 BIN1 SBF1 YPEL5 CNR1 DPH7 TMED4 STRC ATG7 MFSD11 EXOG MYLK CASP8AP2 NOVA1 BACE1 VIPR1 ANKRD30BL MARK3 WNK1 PKM MXI1 KPNA4 MIGA1 TRMT9B OLFM2 CEP250 SCG3 RETSAT DNAJC16 GIPC2 TBK1 MTDH NEDD4 NSUN5 MATR3 EPRS1 TXNDC12 FGFR1OP2 HRH3 HSPA5 NLK CLASP1 ATP5F1A SZT2 STK35 SMC5 FBRSL1 HADHB NDUFA10 ATG4B UBE2V1 MED15 CKMT1A ZNF875 COMT DGKI CFLAR TCF4 RECQL LPP PPP1R3E SLITRK5 PCDH17 TMT1A WBP4 IFTAP AGBL5 RAE1 DSEL NPTX1 PGPEP1 HSPA2 HERC1 CADPS CCDC122 SLC30A4 SLC35E2B LRRC58 PRXL2A KIAA2013 R3HDM2 SNRNP27 TATDN2 SYT11 CASTOR2 SLC25A51 LDHB CACNA1B USP6 ZNF638 SLC1A3 SMURF2 ZMAT3 HDAC3 CBFA2T2 PTP4A2 MRAS ZSWIM6 PLXNB1 FRMD4A DDX1 GUCY1A2 CSNK2A3 MXRA7 KCTD9 KHDRBS3 SPNS2 RAMAC MSANTD4 NKAIN2 C3orf49 PER3 PHYHIPL INIP HIPK3 CD276 C11orf65 ARL5B TAF1D CNTN2 GSN RABL2A IFNGR2 RPS16 KLHL12 WDR7 LIPA MAPRE1 RBAK SARM1 ZSCAN32 NFASC CD47 SLC25A29 CNNM1 NRXN3 BCL2L2-PABPN1 RASL10B GCFC2 ACTR1A NSG1 PCDHA7 SFXN5 LMTK2 ADNP ATP6V1C1 FBXO7 TMEM245 JCAD PGAP1 ASPHD2 NEGR1 FAM184B EIF5 C1QTNF3 PCYT2 DENND5B MAFG ZNF773 SYT1 RBBP6 SEZ6L HMGN2 NTM PEG3 RNF213 MLLT3 TDG KLHL24 ZNF586 YPEL4 CHMP2A UBR4 PARP11 PTPN18 PUM3 ZNF471 DCBLD2 PZP IVD PDCD7 ACOT13 RGPD1 XPO1 HDAC5 THRAP3 SERBP1 PPP1R42 MAP2K4 TRAPPC9 RIF1 C5orf63 SPRN A2M ROCK1 SRSF2 CCNG1 EIF4B POGZ SLC30A6 AAK1 ATP5IF1 TMEM183A MLLT1 CSMD1 RBM39 SARS2 CCDC137 GRIA4 DLST SFXN1 DACT3 SMARCA5 GABRA4 SYCE1L MAP3K10 HDGFL3 SH3D19 PCMTD2 UBXN2B GPALPP1 EIF4G1 FOXO3 PLCL2 FRMD5 RIMS2 CPE PCBP2 IFT88 MRPS16 ITPRID2 PLA2G4B MCF2L RRAGD AP3S1 PSIP1 ANKRD24 PLD5 SNX22 RANBP9 CHURC1-FNTB ADGRB3 TPD52L2 DAZAP1 C11orf71 UFM1 INPP5E NPC1 GOLGA3 TVP23C PINK1 FAM86B1 C5orf22 GTPBP6 TPPP2 ATM EEF1D PTMA ADCYAP1 FLNB DHFR2 C1D RSL1D1 SPRYD7 ARL17B RALBP1 TRIB2 PRDM4 RNF138 KCTD16 CPD TMEM223 PIP4K2C USP12 ZNF445 AGGF1 METTL2A GNPNAT1 GLS ZNF219 BMP8B MPRIP ZNF529 RPL7L1 CRCP TADA2A NFIX THOC5 FBXL14 CPNE3 ST3GAL1 KCNT1 BTF3L4 DNAJC5 BRD2 CAMK2A CEP170B BIRC6 ZNF106 VKORC1L1 AJM1 RGPD3 AP3S2 NXPE3 ABCF1 ATG10 DNAJC25-GNG10 SND1 GPC1 MARCKSL1 UBE2H C1QL1 BTBD9 TMEM108 TYRO3 NBEAL1 ZNF704 ZNF507 MEF2C KIF3A TRMT5 GABRB1 NME9 AKAP17A TUBB4B SEMA6D EXOSC6 CXADR CAP1 ZFP14 ERBB4 PDAP1 NRIP1 MICU1 TTC21B MARK4 PPP1R9A CLASP2 SLC6A17 ZNF689 SPAG9 CNOT7 DCP2 RAB3C OGDH GPR155 EPG5 KCNH7 CENPK CHL1 SLC6A7 ANKRD18A ALDH6A1 MUL1 EPS15L1 PNISR ZNF709 EDIL3 CUL7 GCC2 RETREG1 KIF5A ARL10 KRAS STYXL1 HMGA1 ID4 CDH22 ASH1L MAPK10 MORC3 TNPO1 PRODH HOOK3 LIN7C CLN8 ITSN1 UBLCP1 YAF2 FAHD2B FAM120A ADCY2 MAPT AVL9 CNTNAP3 SIDT1 ENO1 LONP2 B4GALT2 PREX2 LRRC4C PRRC2C SLC43A2 PGM2L1 FER RAB40B GATD3 ZNG1E TOM1L1 NOS1AP HECW1 RAPGEFL1 POMT1 HLA-DPB1 LMO4 ANKS1B DLG1 AHNAK2 PKNOX1 STAT5A KLHL21 IPO5 ANKRD28 MCM4 TMEM178A CAMSAP1 LAMTOR3 KLC4 CES2 CIAPIN1 KSR1 RBM6 AGRN ETFA MCFD2 PCDHA10 SLC9A4 YES1 LDLRAD4 CD226 SAMM50 RMND5A LCLAT1 BMPR2 DLG2 PGAP6 RPL15 THAP4 DARS1 NDUFC2-KCTD14 ADGRL3 ZCCHC7 VSNL1 SPDYE1 KHDRBS2 ARL17A RBL2 PUM1 SAV1 CROCC SNURF RBM7 CHKA ZNF337 NSG2 SOBP DYNC2H1 SPEN WIPF3 POLR2D PAK2 COIL GOLGA7B LONRF2 RNF115 VPS16 WIPF2 LRRTM4 DOCK3 GLDN ZCCHC14 KHDC1 ANP32A GOSR1 RFTN1 TIMM13 PCDHA1 GRIK1 ZFAND1 SRSF6 UNC79 YWHAZ RTN4 PTPN11 CADM3 DBT KRABD2 GRAMD1A PLCL1 MYADM GRIN2B ATL3 AP1B1 RAPGEF2 PHC1 KIAA1958 PRKCI COMMD4 ETNK1 BBS2 ZNF140 DNAJC9 KAT2A HSPA1B ZBTB10 RNF141 FLRT2 MAPK8IP1 AGBL4 FOXP1 PBX1 CDK8 SRP72 IFIT3 ADGRV1 NCS1 NDUFAB1 IRS2 TVP23C-CDRT4 DCLK1 SMARCA4 EMC1 HTT MFN1 PCDHA2 DYNC1I1 WDR20 KATNAL1 NCAM1 HYOU1 HES1 ARHGDIG DESI1 MDGA2 PPP4R3B ATP9A CACNA1A FOXO3B WASL SSR3 IQCJ-SCHIP1 MSTO1 MRPS21 CD68 MYSM1 PGM3 GOLGA8B MNAT1 RBL1 SEZ6L2 CXCL9 MYT1L LSAMP MTCH2 NUS1 ZNF708 TUNAR SRP9 UQCRC2 TMX2 NLGN2 GRIN2A VPS53 CLCC1 RBM48 CABP1 ACOX1 EXOC3 ZNF609 RNF157 ANKRD17 S100B MAP4K5 NRXN1 SNAP23 MTX1 JARID2 ACOT11 PEX5L ATMIN FCF1 ANKRD6 SIRT7 BPTF PLEKHA2 HYCC2 CPT1A DGCR8 RCBTB1 TSPAN9 CDH12 ZNF578 KIAA0513 CBLN2 RALGAPA1 LRRFIP1 TACC1 ADAR VEZF1 DMTF1 RPL27 ZBTB11 PCM1 ATP2C1 KIF27 STAU2 CCDC6 KALRN TJP1 UHRF2 CCPG1 ACADS FAABTP DDI2 DNAJA2 OSGEPL1 ZNF91 GOLGA2 DICER1 BCAT1 TTLL7 POLR2J3 GM2A GOLGA8S GRIK2 IQSEC3 ZNF587B SRGAP2B ZNF417 RYK PPP2R2B GRK4 DSE ERI2 EMC10 VPS13C RUNX1T1 CTNNA3 GLUL ADAM11 ZMYM4 RERE LARP4B ARL2BP SMG1 RNFT2 TSPOAP1 TMEM45A VPS13B RFPL2 ANK2 GALNT18 ITPR2 COX18 PRICKLE2 LPIN1 SHANK2 RANGAP1 PPP2R2A SLC35F5 ADD3 YPEL1 STK3 TMEM120A SEMA4D PHAX JMJD7-PLA2G4B HIGD1A GDI2 PARP8 TTC3 NICN1 DDX17 UBQLN1 LRP6 CDR2 NOMO1 AHR NPTXR GATD1 NEU3 ULK3 PCDHA11 CC2D2B KRTAP5-2 GFPT1 RNPS1 POLR2E MGAT5 SNRPN ILK ASCC3 FN3K OGA MOBP KCTD12 CSNK2A2 SDCCAG8 ACVR2A CLP1 ABHD14B JMY MBNL2 TMEM248 NBPF9 KBTBD6 AAMDC IFT80 FAN1 FBXL17 PCDHA4 CTNND2 ABHD17A NEFL ZNRF2 NPIPA8 AMT RORA MRO AKT3 SELENOT CHRNA7 TBCB GMFB SUMO1 N4BP2L2 CNOT6L SUN1 APPBP2 IPPK RGPD8 ZNF33A FMNL2 RSRC1 POU6F1 CCNK PAQR6 CACNG8 PI4K2B HRNR UBE2D3 ZNF420 HIF1AN SGIP1 CEP350 ZNF814 DIP2B FRA10AC1 ZNF207 ZNF44 EIF4A2 NRCAM DNAJC25 LPAR1 BMS1 BOD1L1 SLC35A5 FBXO34 DHDDS ANXA2 CDS2 FSTL4 GRM2 PRRC2B CAMK2G ABLIM1 TBL1XR1 SNTB2 RBM5 DMGDH PIK3CB TFRC KLC1 ENSA RCC2 STOX2 ATPSCKMT RBM4B PABPC4 EIF2AK2 ATP6V0A1 TRABD2A HIRIP3 PYROXD1 LHX2 CEND1 ZNF468 NFIA ZNF701 VPS4A ZNF783 OXNAD1 CIC CHTF8 ECHDC2 IFT122 ANXA7 CENPB NSA2 POLR1A SCAMP1 RAB14 SECISBP2L CCDC82 DSCAML1 ATP8A1 WDR17 SLC45A4 MT2A ELP2 JOSD1 PAPOLA PDXK TIMM23 PCDH7 PTPRZ1 ANKH MAD2L1 SYS1 MAP7 PKD1 RNF103-CHMP3 STRADB NEK4 MON1B NUP50 METTL2B CEP97 GTF2F1 NUDT3 RPS3A ZNF706 ZC3H3 CCDC24 ANKRD36B SELENOH ZNF780A TMTC4 USP46 GSE1 STX6 PPME1 DCTN4 ATP2B1 RPL24 CTNNAL1 SCN1A LSS RGPD6 MED13L RRP36 ARNT2 TMCC2 SGO2 GIPC1 CSNK2A1 NDUFAF4 IFNAR1 TOMM40 NBR1 SFR1 SPCS3 VHL SERINC4 WNT5B PCDHA6 ITSN2 CAND1 FAM163B LRRC37A ISLR2 TBCCD1 ZBTB44 AKT2 DCAF6 CEBPZ PDE4DIP PLEKHM3 ZDHHC2 RAPH1 COPS2 RGS11 MINK1 TRIP12 NNT PLXNB2 HPCAL4 CRLF3 DLGAP1 PCSK2 GNG10 ATP13A4 ZNF585B LETM1 RAP1GAP2 CNTNAP2 INO80E NBPF11 IGFBP7 EIF4E NSUN4 UBXN7 CCDC92 E2F6 SLAIN1 DBNL ATP9B H4C12 PCDH9 THEM5 GPR75-ASB3 CHMP4A SENP6 LMTK3 AFTPH SLC44A1 KIF1B ZNF626 SH3PXD2A DIRAS2 ZNG1A TMEM230 DRC2 METTL6 SPATA31G1 DPY19L4 ACADSB KCNJ9 TMEM120B MED12L FAM120B CSNK1G3 CHPT1 ACACA WSCD1 ANK3 PCNX2 ATE1 SERHL2 PHC3 H2AZ2 GPR37 GPI MXD1 SAMD4A ZNF322 CD59 LRRTM1 ZNF611 IPO13 TMEM59 SNAP25 NFAT5 GRIA2 USP5 ARHGEF11 STRN HPS4 HOMER1 CUTC PTPRA PABPC1 SPTAN1 EML6 TSPAN31 SNX1 MZT2A ABHD14A-ACY1 ACSL6 CMSS1 NFIB IGF2R SPPL3 NLGN1 TRIM9 GRM7 RILPL1 NUP98 TPPP MRPL19 SPTBN4 TANC2 IQCB1 RWDD4 TTC33 KDM4C NRG3 TMEM167A PCDHA5 ZNF470 BRD3OS XKR8 GYG1 NCAM2 SIMC1 CCNT1 GRK3 C1orf115 CFAP54 BAZ1B ENO4 KCNQ1 NUTM2D CCNI2 PEX6 FAM193B ZNF789 TMEM128 SCN3A GFOD2 PTPN4 SON SESN1 ASB3 ELF1 NECAP1 OTUD4 MIGA2 TIA1 ADGRL1 TMEM63B MAP6 KIF21B CKAP5 DAPK3 AEBP2 PEDS1 DPY19L2 AMIGO1 MAGI1 LRRC37A2 RSRC2 HCRTR1 ARF6 FYN NUP153 NBPF1 ANKRD40 CARNS1 ZRANB1 ALMS1 RASSF4 CNBP BOK PTPN1 HIRA RASA2 C2orf72 UBE2K EEF2K FBXO15 MZT2B UBXN6 BBOF1 CKS1B ETF1 SLC30A4-AS1 ST3GAL6 ZNF107 ADGRA1 EPB41L1 SGTB CEP78 NCR3LG1 STAT1 YPEL2 POLR2J LRRC41 TRIM2 ZNF710 FAM228B C17orf75 MYO18A SLC25A27 CNTN1 MIMS2 PSAP MRNIP NPIPA5 TMEM38A LIFR NIT1 FZD3 CAMK4 NPB MICB RSL24D1 UNC80 AXDND1 KANSL1 C1orf146 SCD5 DTNA STAT4 PTPRD ABR MFSD6 ZNF721 CTNNBIP1 KCTD18 FRG1 TTC28 ADAMTSL3 PURB RAB31 ATP8A2 SP1 DENND4A CDK11B SPECC1 NRAS HNRNPUL1 NDUFC2 CYCS VPS13A IGSF10 KIAA1328 ZDHHC11B BDH1 GAREM1 ENC1 CACNA1E GADD45B FAM13C ACTB PLCB1 MDH2 SARNP ZNF148 GTPBP10 SLC1A2 GOLM1 ZDHHC11 COPS5 ANKRD65 NECAB1 KCNIP4 TRUB2 ANKRD36C FGF14 CISD1 C19orf12 TMEM165 ZNF141 SCN1B BLCAP SEC16A PRNP HLA-F NOL7 ANKRD36 NBPF12 SLAIN2 TVP23B ATG16L1 NUDC EPHB6 PSPN DUSP3 CNP C19orf25 KIDINS220 CARS1 CADPS2 SURF4 SULT1A3 TRIO PAFAH1B1 ZNF736 PPP1R12A ITPKA CGGBP1 PLEKHA1 SIRPA TCP11L1 WDR33 NDRG4 SCN2B IFITM3 UNC5C DCUN1D3 FBXL2 FTO STAG3 QKI SLC24A2 HSPA4L FAM153A SCD FAT3 HERC4 ZNF286A HNRNPL RASA4B GID8 AJAP1 BLTP1 USP33 NYAP1 RICTOR PLAAT3 TUBG1 ABI2 UTP18 SYT15 PNMA2 TCEA1 SPARCL1 TENM3 ACTN2 OAZ3 RAB6B UCHL5 TENM2 HNRNPU PRPF19 CADM2 TBC1D7 ACTA2 SPIRE1 CREBZF PPP2R2C PCNP DEFB109B M6PR CDC42BPA NUAK1 SACS RAB3GAP2 EFNB3 NPIPA1 KCTD7 DPP10 TLK2 ZNF776 GPLD1 BLZF1 CCDC66 TIAM1 DUSP22 FAM110B TK2 FKBP3 ICMT NTRK2 HGSNAT C2orf42 MTSS2 TSC22D1 ZNF83 SNRPD3 HDGF EIF4EBP2 PLEKHA6 NNAT RABGEF1 MAP1B RHOB CELF1 KPNA1 CORO1C MBP SMG5 SMC3 SORT1 GABBR1 KCNQ5 MYORG PAFAH1B2 LRRC49 NUCKS1 PEDS1-UBE2V1 SYNC PSMD12 FOXG1 MYO6 TXNL4A ATP5MC3 HP1BP3 KANSL2 ZNF737 BAZ2B TMEM106B FSIP2 LRRC37A3 NOM1 SMAP2 SFPQ TCFL5 BRI3 PRKRA CCDC88A CLPX SEC23B HSP90AA1 RABEP1 XAF1 ZNF181 HOMER2 SKP1 GSK3B H2AC6 FAM135A MAPK1IP1L RNF146 TSGA10 DOK6 OTUD3 PVRIG YWHAE MRPL48 CCDC14 KCNQ2 STRBP SSX2IP FBXO17 YARS2 SATB1 ARMC10 FMN1 GOLM2 KCNH1 TATDN3 ZFP36L1 PPP4R2 SV2B CRTAC1 CDC27 CNTNAP3B ZNF335 CDH10 KIAA1143 IL17D APOL1 AIDA PRKRIP1 PGAM5 MACF1 PEA15 HSD17B1 LYRM7 NPIPB4 NCALD NPEPPS KCNJ3 ARRDC4 CRTC1 NIPSNAP1 FAM168A PLEC BRWD1 CHRM3 NKIRAS1 ZC3H6 POC1B WSB1 SMURF1 SERF2 RBMS1 H1-4 DONSON BEST1 TNFRSF21 NT5DC3 CENATAC C22orf39 IL4I1 NEDD8 HERC2 NPIPB3 TMEM144 ASB1 CLDN11 ZNF785 TMCC1 COPG2 RBM23 WAC DGCR6 ACOT2 RAB10 MYH14 AK5 SPRED1 ZNF37A MRTFB LUC7L2 ZNF639 AKAP11 GYPB UBE2E2 CACNA1D TENM4 ZNF394 SETD3 GBP5 MICOS10-NBL1 RBBP4 NUP155 TNRC6A RPS23 FLOT2 PLEKHA5 PDE8B WBP2NL CATSPER2 POFUT4 PANK3 CCSER1 FBXO11 SMPD4 SH3GLB2 CTDSPL TRIM69 SYNJ2 PLXDC2 COA8 GABRB3 ZNF248 CHTOP CKMT1B SDHD
Column: NIHMS1534152-supplement-4.xlsx-ASE_HGNC-ba9
Caption: strong concordance in common ASE genes between regions in our data (Fig. 2a and **Supplementary Table 2**)

Genes (1716): PSMA6 PARP6 C1D TRPM3 TTC21B TMEM59 R3HDM2 LCLAT1 ZNF140 NECAP1 EPS15L1 ZNF324B HMBOX1 LRRC37A3 SLC38A6 TUNAR ATXN7L3 ZNF785 SCLT1 CACNA1B UBE3A ROCK1 SYNE2 PCDHA6 DBNL HDGFL3 FOXO3 PRKAR2B MAFG ANKRD26 LRRC37A2 CMSS1 SEMA4D PARP8 MATR3 MTCL2 SIK3 FAM86B1 NPIPB3 CCDC126 OGA PIGX SDCCAG8 DCUN1D1 C11orf65 PDCL AMER2 MAP3K10 ASPA AFTPH DIRAS1 CTNNBIP1 ROBO2 POU6F1 ASPHD2 IPPK SURF1 DMXL1 PPME1 FTO PTPN11 NEFL MAPT SSR3 CLP1 TVP23C-CDRT4 ZNF322 MPRIP ACTA2 FAM120B YWHAZ SIRT7 DENND2B TCERG1 ABCF1 GSR NFAT5 ZNF121 HOMER2 GSK3B SRGAP2B CASTOR2 GNAZ DUSP22 LARP4B GABBR2 SYT1 TMSB10 IPMK PCDHA2 KDM4C SLC30A4-AS1 MAN1A2 PRICKLE2 SCFD1 INPP5E B4GALT2 PCDHA10 ZNF28 DENR PZP DTNA STAU2 SPEN ERBB4 SCAMP5 ZNF33A DLG2 SCN2B ATG16L1 TF PHF14 CLASP2 LY6G5B ZNF608 PLEKHM1 MGAT5 FAM133B MCM4 FNBP1 BCL2L14 FBXL2 VWA5B2 SCN1B PPP2R2B EZH1 NUDT16 CDC42BPA CAMSAP1 HDAC3 STX18 RPE RFTN1 TRIM61 SMIM14 DYNC2H1 H4C12 SON SCGB2B2 TAGLN2 ELMO1 STAMBPL1 ZNF468 CCNK FUT1 ZNF106 FBXO17 CIPC CTDSPL ERC1 CNBP MFSD6 GDI2 TMED10 PLEKHA1 NUP62 ALMS1 SERINC1 ACY1 MANEAL SDHAF4 UBE2H TGOLN2 ABHD14A SCD5 DST MRPL47 ATP2C1 AHNAK2 RGPD6 BMP2K OXNAD1 KAT2A TSGA10 BTF3L4 LYRM7 LRRC41 HLA-F GOLGA7B USP6 SEMA6D TCP11L1 CFAP126 SAR1A POLK RAB10 SERHL2 CPSF6 DOCK3 PCCB POM121C CYCS DMAC1 RNF157 ZIM2 ELF1 CELF1 RAVER2 MYH14 CRCP ADAR ZNF609 ATG4B GTPBP6 TMEM63B MIGA2 ZNF783 DCBLD2 E2F6 DSE MYCBP2 BAZ2B CAP1 EIF4B KIAA2013 DENND1A BBS2 RIMS3 PILRB PHTF1 SLC44A1 ATP6V1A SARM1 TRIM9 ATXN3 PAFAH1B2 TENT2 GBP5 NDUFAF4 PGAM5 ANKRD30BL PCDHA1 NEIL1 RBM6 RASSF4 CNTNAP3B KIF5A GTF2I COX20 CD276 TATDN2 TPD52L2 EIF4E MINK1 VPS4A SSR1 HIPK2 ATP2B2 AK4 DGCR6 RPS16 C1orf115 DCAF6 STIM2 PPID CHPT1 ZNF587 RASL10B ID4 GRIN2A PAQR6 CTNNA3 OSGEP USP5 KIF21B PPP1R9A UBE2M GALNT13 RERE FLNB PA2G4 MRPS16 RPL15 RBM14 SLC45A4 MAPRE1 VEZF1 RANBP9 EDIL3 CHMP4A CEACAM19 TOMM40 TMEM183A RPS3A INO80E PYGB RBM33 POFUT4 SERF1B TSC22D1 ZNF639 CALM1 CES2 MYO1D ACOT13 SPTLC1 ZNF655 PCBP2 PPP2R2A GRIK2 AKT3 PSAP TMEM167A LIPA FAM107A NDST1 GOLGA8B CSPG5 SEC22B PLCL1 SIRPA VTN NSG2 REST WSCD1 DUSP8 LETM1 FAM110B CDK11B ERCC3 ZNF207 S100B NIPSNAP1 MKRN1 UNC80 NFIA POLR2J2 CRLF3 RSRC1 RNF115 CBFA2T2 TANC2 KCNIP4 ZNF718 CLPX MRNIP ZBTB11 PAQR3 SNURF CCZ1 MYORG CCPG1 EPM2AIP1 THY1 HADHB TMED4 CCDC24 DDI2 NOTCH2 SLC35E2B CACNA1A DMGDH TASOR2 RABEP1 NOVA1 ZNF33B MAD2L1 PTPRN2 FER AGBL5 ACOT2 BMPR2 ARHGDIG CDH22 PPP3CC PGPEP1 PPP1R14B WDR17 PPP3CB BBOF1 PLEKHM3 TBCB KCTD12 MLLT3 CEP170B SLC25A3 H1-4 RTL6 TLCD4 CEP78 RGS7 C19orf25 DNAJA1 DOCK4 TMED7-TICAM2 AP3S2 MARCKS KLHL24 MRPL50 ANKRD40 SORBS1 PPP1R16B SNRPN DPP6 ZFP36L1 ATRNL1 DONSON PTPRA PCDHA7 PAK2 DHDDS RAB11FIP4 MTX1 HRNR LYPLAL1 ATG12 ANKRD36 COPA ACADSB ADGRL3 ATP9B FLOT2 CADM1 SYT15 RBBP6 HSD17B1 TBCEL MBTD1 PSPC1 LRRFIP1 RGS7BP MTA3 VPS13C VPS53 HIRIP3 C5orf22 CTTN NNAT PHC1 UQCRQ SIMC1 SLC9B1 EIF2B5 SLC30A4 SETD2 C5orf63 SOCS5 RGPD3 CWC27 DNAJB14 DYNC1I1 ZNF592 DAZAP1 TK2 SHANK2 KPNA4 PGAP6 ADARB2 SETD3 MDGA2 PHF21A MARK4 UPK3B CLOCK SDC3 CACNA1E FZD3 CAMK2D WDR33 NRCAM ODF2L SAMHD1 HES1 CXADR BLOC1S6 JMJD7 ZNF219 CNR1 UBAP1L NDUFA10 XPOT RPL36AL LAPTM4B ESR2 ELF2 PPP2R2C POLR1A ZNF44 AHNAK CADM2 GFPT1 NBPF10 H2AC6 GPATCH8 DICER1 MAPK1 ZNF439 CTNNAL1 SEMA5A GOLM2 NPTXR WASHC3 RSKR FBXO33 SUN2 FAM153A NICN1 UBE2K MYLK CHMP2A STAG1 DDX17 SRP9 KCNH1 BACE1 NUP155 GLUL HIPK3 ACTN2 XKR8 MAP4K5 BOK RING1 ETFA MFSD11 SHISA9 PVRIG RHOB DPP10 SDHD SETMAR RORA ZFP14 HPCAL4 ZC3H6 PLEKHA2 MAP2K4 MED13L ZNF638 ABI2 CSNK2B PRRC2C ISOC2 ZMYND8 NUAK1 WDFY3 MZT1 ZC3H3 HYOU1 SNRNP200 CPE MXI1 KIAA0513 DARS1 CKMT1A ZCCHC2 ATP9A SLC25A51 MTR TRIO PGM5 COA8 FAM228B OTUD3 RWDD4 NKIRAS1 SORT1 IFNAR1 NFIC ZNF529 NFE2L3 KBTBD6 SCN3A USP4 NUP88 ZNF445 WAC TEAD1 MXD1 ARFGEF3 RPL27 STRBP NPIPB11 PLEKHH1 CCNI2 RPL26 ACBD7 LARS1 FGF14 GPI SKP1 BZW1 PLXNB2 CAMK4 SEZ6L2 FAM193B CGGBP1 GOLM1 MAP1B YPEL4 CACNA1D SAV1 HERC2 TIMM23B KCNA1 DNAJC9 TRIM69 DIP2B GFOD1 PLXNB1 AMT QKI FAM184B HNRNPC PABPC4 DENND5B ZNF181 ACTB CSNK2A1 PCYT2 ACSL6 PIK3CB SELENOH CHD2 LMTK2 MAP7 TICAM2 MIMS2 FBXO11 RPL37 ARMC8 SCD ZNF507 PNISR SEZ6L ADGRV1 PTK2 UFD1 POLR2J3 CDK13 M6PR NEGR1 RYK GCSH PTPN1 RIF1 FGFR1OP2 CEP72 MPPE1 SPTAN1 CALM2 LIN7C RASA4 ANKRD18A PCDH7 UBXN2B SNN SGSM2 ETFB C19orf12 STMN3 SNX1 PAIP2B CISD2 HARS1 BRD9 SBNO1 ARMH4 ARB2A PCDHA5 NPB ACSL3 ZNF585A SDHC PPM1B UBAC2 WBP4 TMBIM4 CEND1 OSBPL8 PPP3R1 ATP5IF1 FAM90A1 SPPL3 STRADB PSMA2 COMT ARF6 PRODH NSG1 RSL24D1 STARD5 TLDC2 SLC39A5 ZSCAN30 LRRC28 IGFBP7 CASKIN1 DAPK3 SULT1A3 GRIA2 MRPS30 SLC24A1 COMMD4 CD59 LRRC7 FBXO15 ANKRD12 STRAP LMAN1 PEF1 MAPK10 PRKCB SLC25A27 ARL17A SQSTM1 ZNF689 TRIB2 PNMA2 ERC2 CHL1 TMX2 ZMAT3 UBE2R2 WHAMM LPXN SH3GLB2 TMEM120A DUSP7 SMAD2 AP3S1 PRXL2A ZNF875 LZIC INTS1 DNTTIP2 ITPKA KCNJ3 UQCRC2 PCDH17 PIK3R1 ZFYVE16 PTMA NUP98 HIGD1A DGKI LIMCH1 DNAJA2 PLGLB1 GSN ALPK1 WARS2 VPS16 IFT88 MSANTD4 ANXA2 SLC35F5 SUDS3 KLF6 PLEKHG1 HRH3 KLHL12 FRY SF3A3 MARK3 PRDM4 SFMBT2 PTEN RILPL1 RPL27A RBM48 RBM15 SLC2A11 DCAF8 AXDND1 SRCAP AMFR HLA-B UNC45B SEPHS1 GIPC1 ATP5MC3 RBL2 PUM3 SRGAP2C UHRF2 MT2A SHISA4 ANKRD36C CREB3 ME1 TENM4 AKNAD1 SPATA22 STAG3 NELL2 PABPC1 ATP5MC1 BRD3 NBPF1 GTF2A1 TMEM59L SACS CIAPIN1 PEDS1-UBE2V1 PDCD7 CNTNAP2 CNTN1 KIAA0930 CBX5 TRAPPC9 HMGA1 SORCS1 KLC1 CYP46A1 HAPSTR1 PPM1F ACTR3B PCDHA11 HGSNAT PPP3CA CRYZ CFLAR KCNIP2 ARL10 YWHAB MFN1 RCC2 NPEPPS RSPH14 AGGF1 TAPBP NEDD4 FAM135A ELP2 ZNF736 SLC9A4 RSRC2 SPRYD7 COPS2 PKD1 RYR2 RAMAC RALYL ZDHHC11B CDH2 ENDOD1 THAP12 UBLCP1 CSMD1 ZSWIM6 OSTC APC2 PCF11 STMN1 RAB14 RBM8A MTDH PDE4B UBE2D3 BLTP1 RABL2B CKMT1B HOOK3 SMG1 CELF2 EEF2K GRK3 SNAP25 OGFR CPD C2orf72 CENPK C2CD3 RBSN HDDC2 MRPS22 CIAO2B ZNF880 PTPRS POLR1E SBF1 COX4I1 OPCML PCDHA8 METTL2A CTNND1 MAPK8IP1 GOLGA2 HLA-E RPL24 CXCL9 NCAM1 BLTP2 ANKRD17 GATAD2B GPR37 SLC1A2 SUZ12 C17orf75 HTT RBM26 MAP3K7 WIPF3 ZNF37A PVR CDR2 NBPF3 UCHL5 KCNQ2 AEBP2 CCDC92 LDLRAD4 LRRTM4 TULP4 MTPAP PDPR NUDC DPY19L1 KCTD9 GOLGA8S TYW1 IRGQ NFASC RPL32 GOLGA3 ADD3 TCEA1 ULK1 R3HDM1 CAMK1D CPEB3 PSPN ZNF506 SPARCL1 ASCC3 SARS2 UIMC1 ABCA5 NLGN2 TDG CADPS ANK2 RBMXL1 PCDHA9 TIMM23 FASTK EXOSC6 TRA2A GM2A CREBZF PLEKHA5 ANKRD10 VOPP1 NBR1 TBL1XR1 FAXC TSPAN31 WBP2NL MIGA1 TRPM7 ZNF701 SMAD3 FARS2 EPB41L1 NFIX RAD1 BLCAP RIMS2 AP1B1 FAM168A KYAT3 SPAG9 APOL4 ZMIZ2 TMT1A BTRC PCNX2 MIX23 CEBPZ PHKG2 TMEM170A DEFB109B YWHAE FAM13B PGM2L1 STX6 RFPL1 BDH1 PSIP1 ZBTB10 TBCCD1 CCNI CADM3 MRAS ZNF891 CYRIB AMD1 UBE2D2 TVP23B IPO13 CDK8 JMY UBC DLST ASTN2 ZBTB47 CDK11A BLZF1 BCL2L2-PABPN1 SIL1 ORC6 GOLGA8A STXBP5L TMED7 CIT CTNNB1 GRIA4 RPS23 STAT5A LUC7L2 PHRF1 PLCB1 HP1BP3 HMGN2 TMEM128 SLC4A4 GLG1 UGCG JARID2 KIAA1143 FBXO21 CTNNA2 ZNF43 ZMYM4 EEF1D PTOV1 NPIPB4 SPDYE1 ERVW-1 RGS2 SNAP23 ABHD14B MRPL48 NME9 CNP TMTC4 H2AZ2 PLA2G4B DCLK1 KCNQ1 SMARCA5 PABPN1 PPP4R3B FRG1 GLS GALNT2 VPS13A PCDHA3 ARL17B PLEC MAGI1 CAND2 REPS1 BTBD9 AVL9 AAMDC SARNP DIP2C PPP4R2 EIF4A2 ATG7 DNAJC5 NPIPA7 CSNK1A1 GRM2 TMEM178A FCF1 GAREM1 ETNK1 CYFIP2 RBM5 NUP153 CCAR1 ARF3 TRIM2 CNTN2 BPTF ANXA7 CHORDC1 FAABTP WDR7 ABR IFRD1 GOSR1 PKD2 AGPAT4 SLC30A6 GATC HDAC5 PSMB2 SPG7 SPNS2 FTH1 CRTAC1 RSL1D1 GTPBP1 KPNA3 STIMATE COX18 DESI1 P4HA3 TPI1 CLASP1 PARP11 ZSCAN32 EIF4A1 RPL7L1 PCMTD2 EXOC3 DPYSL2 GABRB3 GDF11 HNRNPU TERF1 SAMD12 CLSTN1 KMT2E PGAP1 ZNF746 NBPF11 GIPC2 TLK2 RPS20 TMX4 SDHA EEF1AKMT2 AIDA SLC39A7 TMEM135 NOL7 MTCH2 GGA2 PAPOLA CCT7 CA11 EPB41L2 POM121 ZNF440 STIMATE-MUSTN1 ZCCHC7 GRIN1 ZNF20 RNF138 NALF1 PSMD12 CDS2 NIBAN3 ANKH ITSN1 DCAF16 NFX1 SPDYE2B STX1B CRYM KHDC1 NECAB1 ZER1 GPATCH2L CIC NBPF9 CELF4 NXPE3 SOD2 LRRC37B EIF4E3 NPIPB5 WSB1 PTP4A2 NUS1 CYLD ADGRB3 BRD3OS PCLO ZNF493 RBBP4 NEFM PRKCI EAF1 PDIA3 EIF4E2 ATG10 DDX19A ZNF780A ZDHHC2 PCDHA4 ZNF337 MYSM1 APP COG8 ATP2B1 ARL2BP HCN2 SNRPD3 HYAL1 HMGCS1 SNAPC3 ZXDC CCDC6 BOD1L1 ROCK2 RRAS2 PEDS1 BEST1 TM9SF1 ULK3 AJAP1 ARHGAP21 TUBB4B DDX6 ARAP2 XPO1 CCDC146 SCAMP1 DACT3 ZNF420 ANKRD13A ICMT QDPR CDC26 YIPF4 FRA10AC1 WNK2 ABHD14A-ACY1 IPO7 LSAMP SGTB KPNB1 ACOX1 ZNF91 EXOG CD68 DNM1 LRRC49 KIF21A SFXN5 ELAVL4 ETF1 TNRC6A SH3PXD2A ERI2 NRXN3 IGIP POLR2E NDRG4 ENTPD1 DPH7 PHACTR4 NBEAL1 CPEB4 ZNF708 VPS13B IRF2BPL KIDINS220 THRAP3 GPC1 UNC5A USP46 KLC4 DCTN4 NUCKS1 NKAIN2 CCNT1 SUN1 PEG3 BMS1 SOBP SSBP4 UNC5C SLC25A29 CDH13 WASL ST3GAL6 PPIA PDPK1 TAOK1 SIPA1L1 NUTM2D LRP6 PTPN18 CCDC122 ATL3 GPALPP1 ARL4A CTBP2 RGPD5 RRAGD ZNF417 KIF1B ACACA NDUFB5 RANBP3 CEP350 METTL2B ZNF611 RBM39 CLN8 FBXO34 PHC3 SMC3 ARHGEF12 RBMS1 PPWD1 STAT1 PDE1A FAHD2B RTN1 CDH12 PRRC2B RAE1 SRSF6 ASH1L DSEL CCSER1 SGO2 ATM DENND4A SMPD4 TNFRSF21 SYS1 MACF1 COQ10B MLLT1 ZNG1A DMTF1 SLAIN1 HSPA5 UBXN4 DGCR8 RUNX1T1 RBM4 YAF2 C12orf76 KCNN2 NBPF15 BASP1 C1orf146 BIN1 ZNF705A FAM234B ZNF732 MYO18A HECTD2 XRN1 TAS2R14 CPNE3 TRABD2A ZNF587B FAM185A SNRNP27 TAS2R30 SHPRH GNAQ GNAS SH3D19 PINK1 DCUN1D3 ITSN2 DCUN1D2 FMN2 RHOBTB2 CXXC5 IL4I1 PRPF8 AGAP4 GATD3 UGT8 ABCC9 ANK3 METTL6 RGS11 TRIP12 TSPAN9 C8orf33 SUMF1 SNTB2 LONP2 SLC43A2 PKP4 SEC16A AAK1 FBXO25 SPRN GIGYF2 MDH2 CERS6 PHAX APPBP2 UPF3A CKAP5 FMC1-LUC7L2 HIF1AN YPEL1 ADCYAP1R1 TMEM45A MICB ATMIN GRK4 SESN1 STRN NDUFC2 HDLBP FGFR3 BTBD3 TAF1D RIMS1 RCC1 HYDIN INTS4 OTUD4 HECW1 MED28 HNRNPL ESYT2 STRC CACNB4 CATSPER2 PEX6 PCDH9 GTF2H2C SPCS3 SAMM50 RBAK ATP1A2 THRA NRXN1 AK5 SLC8A1 TRAK2 GFOD2 RGPD1 CAND1 GDF9 SMAD9 C3orf62 RAPH1 RTN3 ZFAT DPY19L2 FKBP3 MIPOL1 NBPF8 WASHC2C MYT1L PIP4K2A UQCRB AKAP11 RXRB OSGEPL1 CFAP54 VKORC1L1 UNC79 MCFD2 ITPK1 ZNF419 ZCCHC14 BIRC6 KCNJ9 PCNP SYNC CCDC144A SPECC1 IFTAP SMARCA4 CSNK1G3 NCS1 UBE2V1 KIF3A LSS TCAF1 TSPYL1 GPM6A NLGN1 DNAJC6 LRRTM3 NOMO1 CUL7 POMZP3 ZNF704 SMG5 GON4L SPATA31G1 CROCC FOXG1 ABLIM1 GARRE1 TVP23C TBK1 EPHB6 SGIP1 HERC1 ANKAR NIPA1 ANKS1B CRTC1 LONRF2 NRAS ENSA MICU1 RPP14 PAICS CCDC88A FMN1 UFM1 KIAA1328 TPRG1L ARPP21 ZNF584 ATP5F1A ZDHHC11 HCRTR1 CTNND2 RFX3 PTPRT SMAP2 ADGRL1 MTSS2 WNT5B CABP1 HNRNPUL1 CDH10 SRGAP2 NPIPA1 IGF2R PMS2 EIF2AK2 ARHGAP27 RBM14-RBM4 ARHGEF7 TPPP ZYG11B N4BP2L2 DLGAP1 MNAT1 AKR7L ZNRF2 NSUN5 SRSF2 PDAP1 RASA4B MPHOSPH8 SLC6A7 VMA12 ALDH6A1 DUSP3 INIP KCNH7 RNF146 ANKRD36B CHFR KIF27 PUM1 IVD POFUT3 FBRSL1 NPTX1 CASP8AP2 PRR4 HAVCR2 FAM217B PIGH GCC2 ARHGAP32 IFI6 SND1 NCOA6 LMTK3 NPAP1 AHI1 ZNF710 FLT4 ZNF254 GRID2 GTF2F1 CCDC82 FSIP2 ZNF107 ABHD17A KCTD18 LMO4 LRRC37A THOC5 RALBP1 SCG3 PDXDC1 SPRED1 NPC1 DHFR2 RGPD8 HPS4 L3MBTL2 TM6SF1 FSTL4 CAMK2B IFT122 KCTD7 HEXIM1 PLCH2 RBM4B EPN2 GRAMD1A TTC28 SEL1L CREBBP LHX2 TUBGCP2 ZNF397 RASA1 WDR6 ANKRD65 SLC6A17 UBXN7 TTLL7 STK39 TCF4 CLCC1 NEDD4L STEAP2 NNT TNRC6B AKT2 ZNF471 TOMM20 RCN1 RBFOX1 KIF3B FMNL2 FAM220A ADAMTSL3 TNPO1 PDE4DIP IARS1 CWF19L1 SELENOT GNPNAT1 ZNF721 TNFAIP1 LITAF NDUFC2-KCTD14 TMEM230 IQSEC3 YES1 SECISBP2L CNNM1 MRPS10 LAMTOR3 MYO3B RRP7A ZNF528 CERS4 NCR3LG1 NYAP1 NEK4 ZNF480 TTC3 FRK COG3 ABI1 CNPPD1 FSD1L EXOC6B ZNF148 MYO6 FRYL IPO5 NFIB ZNF641 PLXNA4 NCOA1 ADNP NTRK2 CDH18 CDC27 CD47 FAHD2A DFFA TBC1D7 FBXL14 MXRA7 KRABD2 PJA2 PRNP MBNL2 PPP1R12A IFIT3 RBM7 MORC3 SYT11 MZT2B STAT3 TJP1 HYCC2 TRMT5 PHF10 ZNF141 ATP8A2 LZTS3 LDHB ZNF814 KSR1 JMJD7-PLA2G4B PRKRIP1 VSTM2B GNAL POGZ RAB3GAP2 PRKRA VHL KAZN MARCKSL1 IFT70A FMO5 SURF4 PRORP STOX2 STK35
Column: NIHMS1534152-supplement-4.xlsx-ASE_HGNC-ba41
Caption: strong concordance in common ASE genes between regions in our data (Fig. 2a and **Supplementary Table 2**)

Paper: PMC6750256 (part 8 of 11)
